Paper: PMC2964638
Gene lists read by software from the paper's tables and supplementary files (Rummagene). Names were converted to human gene symbols, whatever the organism studied; row order is not kept.

Column: 1471-2407-10-553.nxml--Gene
Caption: of the densitometrically quantified expression of the mRNAs and proteins are shown in Table **3**  Expression levels of MMP mRNA in gynecological cancer cell linesMMP1MMP2MMP3MMP7MMP8MMP9MMP10MMP11MMP12MMP13MMP14MMP15MMP16MMP17MMP19MMP20MMP21MMP23MMP24MMP25MMP26MMP27MMP28
Genes (7): MMP13 MMP15 MMP2 MMP23B MMP24 MMP28 MMP9

Column: 1471-2407-10-553.nxml--Unnamed_0
Genes (22): MMP1 MMP10 MMP11 MMP12 MMP13 MMP14 MMP15 MMP16 MMP17 MMP19 MMP2 MMP20 MMP21 MMP24 MMP25 MMP26 MMP27 MMP28 MMP3 MMP7 MMP8 MMP9
